Paper: PMC12276699
Gene lists read by software from the paper's tables and supplementary files (Rummagene). Names were converted to human gene symbols, whatever the organism studied; row order is not kept.

Column: 12935_2025_Article_3885.nxml-Table_1-Gene_name
Genes (14): AKR1C3, HSD17B1, HSD17B10, HSD17B11, HSD17B12, HSD17B13, HSD17B14, HSD17B2, HSD17B3, HSD17B4, HSD17B6, HSD17B7, HSD17B8, RDH5

Column: 12935_2025_Article_3885.nxml-Table_2-Protein
Genes (51): BAK1, CASP9, CAT, CDK7, CFTR, CLPP, COL6A1, DHX16, DLD, DLST, DUSP22, ERBB2, FASN, FGFR3, FGFR4, FLT1, FLT3, FOS, G3BP1, GSK3B, HNRNPD, HNRNPU, IKZF1, IMMP2L, ITSN1, LMTK2, LRSAM1, LTK, MAPK8, MERTK, MTX2, MYC, NDRG1, NEDD1, NRAS, PDHA1, PEX14, PEX5, PHYH, PPM1A, RACGAP1, RC3H1, ROR1, RPGRIP1, SCP2, SDHA, SORT1, TIAM1, TRIM59, TUBA1A, UBA5
